Gene lists read by software from the paper's tables and supplementary files (Rummagene). Names were converted to human gene symbols, whatever the organism studied; row order is not kept.

Genes (299): A2M A4GNT ABCA1 ABCB1 ABCC2 ABHD2 ABHD3 ABHD5 ABI3BP ABL2 ACE2 ACKR4 ACRBP ACY1 ADAM23 ADAMDEC1 ADAMTS12 AHCYL2 AKAP9 ALDOC ALPI AMN ANGPTL4 ANO6 APC APOBEC1 AQP3 AQP7 AREG ARHGAP39 ARHGAP5 ARID4B ARL14 ATP10B ATP11B BACH1 BHLHE40 BLTP3A BMP1 BMP3 BMP5 C1QA C1QB C4A C9 CACNA1E CAMK2G CASP3 CASP8 CAST CCDC186 CCDC86 CDCA7 CDH17 CDHR1 CDKN2B CDS1 CEP131 CERT1 CFP CHRNB1 CIAO3 CLDN4 CLTC COL11A2 COL17A1 COMT COQ10B CXADR CXCL14 CYCS CYGB CYP27B1 CYP4F2 DAAM1 DDX11 DDX3X DENND4C DIP2B DOCK7 DPP4 EARS2 EDEM3 EDN1 EEF1D ELMOD2 ENTPD5 ENTPD7 EPG5 EPHA2 EPHB2 ERAP1 ERBIN ERCC6L2 ETV3 EXOC5 F2RL2 FA2H FAM13B FBLN1 FBN1 FBXL16 FCRL6 FGF11 FGFBP1 FHL2 FN1 FRMD4B FST GDA GFPT1 GGH GGT5 GLRX GMFB GPAT3 GPCPD1 GPD2 GZMA GZMH HAUS5 HBB HCN3 HEPH HHLA2 HIGD1A HK3 HKDC1 HSD11B2 HSPBP1 IL6ST INSIG1 IRAG1 ITGB3 ITGB8 ITM2C KAT2A KCNK5 KCNT2 KIF12 KIF1B KIF21A KLF4 KLHL13 KRAS KRT20 KRT4 LAMP2 LARGE2 LCAT LCORL LHFPL2 LIPH LMBRD2 LRATD1 LRIG3 LRRC19 MAB21L3 MAFF MAL2 MAP3K2 MAPK6 MEP1A MEP1B MGAT4A MGP MMP1 MMP3 MOB1B MROH6 MTMR7 MTTP MXRA5 MYBBP1A MYC NABP1 NCCRP1 NCKAP1 NDFIP2 NME3 NME8 NOCT NOS1 NR1H4 NRIP1 NT5E NUAK2 NUDT12 OAZ3 OPTN P3H1 PALS1 PAMR1 PDCD10 PDE5A PDF PEDS1 PFAS PHLDA2 PIGR PIP5K1B PJA2 PLA2G4A PLAU PLD1 PLK3 PLLP PNMA1 PODN PPA1 PPP1R15A PRKAR2A PRODH2 PSD3 PSRC1 PTGES PTPRG RALGAPB RASEF RASGRF1 RCN3 RGS5 RHOU RNF152 ROCK1 RPRML RXRG SARS2 SCML2 SCUBE1 SELENBP1 SELENOI SELL SEMA5A SESN2 SI SLC13A1 SLC15A1 SLC1A5 SLC23A2 SLC25A12 SLC25A25 SLC26A3 SLC28A3 SLC2A2 SLC30A4 SLC35A3 SLC35D1 SLC39A14 SLC3A1 SLC3A2 SLC46A3 SLC49A4 SLC5A1 SLC6A3 SLC9A2 SLIT1 SLITRK6 SMIM19 SNRK SOCS4 SOD3 SPG11 SPRED2 STAM2 SYT12 SYT2 TBC1D23 TBX3 TCOF1 TDP2 TGIF1 TGM2 THBS1 TMBIM4 TMEM106B TMEM236 TMF1 TMIGD1 TNFRSF17 TNFSF15 TNRC18 TPM4 TRMT1 TSPAN7 TTLL6 UACA UGT1A6 ULK2 USP2 VSTM4 WDR7 WDR90 YBX3 ZNF24 ZNF605 ZNF638 ZNF646 ZNF692
Column: mmc2.xlsx-DEGs_in_Con_vs_HS-Gene_symbol
Caption: Multimedia component 2

Genes (59): A4GNT ACSL3 ACSS2 ALOX15 AQP8 ARHGAP5 ARL14 ARL4A B3GALT2 BAZ2B BBOX1 CCDC186 CDX2 CFH COL17A1 COL8A1 CYP51A1 DDC ELMOD2 ENPP3 ERBIN GNLY GPM6B GPR83 GSTA1 HSD17B2 INSIG1 ITGB8 LCORL LDLR LGALS13 LMO3 MAP7D2 MEP1A MGP MOGAT1 NOCT NOS1 NYAP1 PDE5A PSD2 PTGR1 RBM3 RNF183 RPL12 SC5D SEC14L5 SIX4 SLC16A5 SLC19A1 SLC39A4 SLIT1 SNTA1 SS18L2 SWAP70 TBC1D2 TGM2 TMEM255B UBE2D3
Column: mmc2.xlsx-DEGs_in_Con_vs_PF-Gene_symbol
Caption: Multimedia component 2

Genes (17): A4GNT ARHGAP5 ARL14 CCDC186 COL17A1 ELMOD2 ERBIN INSIG1 ITGB8 LCORL MEP1A MGP NOCT NOS1 PDE5A SLIT1 TGM2
Column: mmc2.xlsx-Common_DEGs-Gene_symbol
Caption: Multimedia component 2

Genes (283): A2M A4GNT ABCA1 ABCB1 ABCC2 ABHD2 ABHD3 ABHD5 ABI3BP ABL2 ACE2 ACKR4 ACRBP ACY1 ADAM23 ADAMDEC1 ADAMTS12 AHCYL2 AKAP9 ALDOC ALPI AMN ANGPTL4 ANO6 APC APOBEC1 AQP3 AQP7 AREG ARHGAP39 ARID4B ATP10B ATP11B BACH1 BHLHE40 BLTP3A BMP1 BMP3 BMP5 C1QA C1QB C4A C9 CACNA1E CAMK2G CASP3 CASP8 CAST CCDC86 CDCA7 CDH17 CDHR1 CDKN2B CDS1 CEP131 CERT1 CFP CHRNB1 CIAO3 CLDN4 CLTC COL11A2 COMT COQ10B CXADR CXCL14 CYCS CYGB CYP27B1 CYP4F2 DAAM1 DDX11 DDX3X DENND4C DIP2B DOCK7 DPP4 EARS2 EDEM3 EDN1 EEF1D ENTPD5 ENTPD7 EPG5 EPHA2 EPHB2 ERAP1 ERCC6L2 ETV3 EXOC5 F2RL2 FA2H FAM13B FBLN1 FBN1 FBXL16 FCRL6 FGF11 FGFBP1 FHL2 FN1 FRMD4B FST GDA GFPT1 GGH GGT5 GLRX GMFB GPAT3 GPCPD1 GPD2 GZMA GZMH HAUS5 HBB HCN3 HEPH HHLA2 HIGD1A HK3 HKDC1 HSD11B2 HSPBP1 IL6ST IRAG1 ITGB3 ITM2C KAT2A KCNK5 KCNT2 KIF12 KIF1B KIF21A KLF4 KLHL13 KRAS KRT20 KRT4 LAMP2 LARGE2 LCAT LHFPL2 LIPH LMBRD2 LRATD1 LRIG3 LRRC19 MAB21L3 MAFF MAL2 MAP3K2 MAPK6 MEP1B MGAT4A MMP1 MMP3 MOB1B MROH6 MTMR7 MTTP MXRA5 MYBBP1A MYC NABP1 NCCRP1 NCKAP1 NDFIP2 NME3 NME8 NR1H4 NRIP1 NT5E NUAK2 NUDT12 OAZ3 OPTN P3H1 PALS1 PAMR1 PDCD10 PDF PEDS1 PFAS PHLDA2 PIGR PIP5K1B PJA2 PLA2G4A PLAU PLD1 PLK3 PLLP PNMA1 PODN PPA1 PPP1R15A PRKAR2A PRODH2 PSD3 PSRC1 PTGES PTPRG RALGAPB RASEF RASGRF1 RCN3 RGS5 RHOU RNF152 ROCK1 RPRML RXRG SARS2 SCML2 SCUBE1 SELENBP1 SELENOI SELL SEMA5A SESN2 SI SLC13A1 SLC15A1 SLC1A5 SLC23A2 SLC25A12 SLC25A25 SLC26A3 SLC28A3 SLC2A2 SLC30A4 SLC35A3 SLC35D1 SLC39A14 SLC3A1 SLC3A2 SLC46A3 SLC49A4 SLC5A1 SLC6A3 SLC9A2 SLITRK6 SMIM19 SNRK SOCS4 SOD3 SPG11 SPRED2 STAM2 SYT12 SYT2 TBC1D23 TBX3 TCOF1 TDP2 TGIF1 THBS1 TMBIM4 TMEM106B TMEM236 TMF1 TMIGD1 TNFRSF17 TNFSF15 TNRC18 TPM4 TRMT1 TSPAN7 TTLL6 UACA UGT1A6 ULK2 USP2 VSTM4 WDR7 WDR90 YBX3 ZNF24 ZNF605 ZNF638 ZNF646 ZNF692
Column: mmc2.xlsx-Exclusive_DEGs_in_Con_vs_HS-Gene_symbol
Caption: Multimedia component 2

Genes (110): ABAT ACADL ACLY ACP1 ADH5 AGMAT AHSA1 AK3 AKR1A1 AP1S1 ARMC10 BLVRB BPHL C1QBP C4BPA CACYBP CARHSP1 CAT CBX1 CD44 CFB CLIC4 COMMD9 CSNK2A1 CYRIB DYNC1LI1 EHD2 EIF4A2 FGA FGB FH FKBP4 FLII GDI1 GOLPH3 GRIPAP1 HDAC2 HDGF HIP1R HSP90AA1 HSP90AB1 HSPA1A HSPB1 HSPD1 HSPE1 IARS2 IDH2 INPP1 ISOC1 LMNB2 LRRFIP2 LXN LYPD8 MARS1 MSH6 MYO1C NAPA NDRG1 NOP58 NPEPPS NT5C NT5C3A NT5DC1 OLFM4 PLPBP POR PPM1F PPP1R7 PRP4K PSME1 PSPC1 PTPN6 PYGB QARS1 RBM39 REEP5 RPS6 RPS7 SARNP SDHB SEC23B SH3BGRL SLC25A11 SPINK1 SPR SPTBN1 SQOR SRP68 SRSF7 ST13 STIP1 STOM STRAP SUCLG1 SUOX SURF4 SYMPK TFAM TM9SF2 TPK1 TRA2B TRIM21 TRIM31 TSLIG3B TUFM UBE2L6 UBE2V2 VPS36 XPO1 YBX1
Column: mmc4.xlsx-DEPs_in_Con_vs_HS-Gene_symbol
Caption: Multimedia component 4

Genes (64): ACLY ACSL4 AP3M1 ATP6V1A CASP10 CD44 CNBP COL18A1 COPA COPG1 DEK DOCK11 DYNC1LI1 ENOPH1 FARSA FEN1 FGG GALT GBA3 GLG1 HDAC1 HDAC2 HDLBP IARS1 IDE MAN2B1 MTPN MYO1A NANS NDUFA9 NONO OTUB1 PAK1 PLCB3 PLPBP PPM1F PPP1R21 PPP2R2A PRP4K PSMC1 PSMC3 RPL18A RPN2 RPS20 SDC4 SEC23A SET SF3A3 SF3B6 SMC3 SNRNP40 SOAT2 SRSF7 SSR1 SSR3 SYMPK SYNCRIP TMED2 TOMM70 TWF1 UBXN1 USP9X VPS26A YKT6
Column: mmc4.xlsx-DEPs_in_Con_vs_PF-Gene_symbol
Caption: Multimedia component 4

Genes (8): ACLY CD44 DYNC1LI1 HDAC2 PLPBP PRP4K SRSF7 SYMPK
Column: mmc4.xlsx-Common_DEPs-Gene_symbol
Caption: Multimedia component 4

Genes (103): ABAT ACADL ACLY ACP1 ADH5 AGMAT AHSA1 AK3 AKR1A1 AP1S1 ARMC10 BLVRB BPHL C1QBP C4BPA CACYBP CARHSP1 CAT CBX1 CFB CLIC4 COMMD9 CSNK2A1 CYRIB EHD2 EIF4A2 FGA FGB FH FKBP4 FLII GDI1 GOLPH3 GRIPAP1 HDGF HIP1R HSP90AA1 HSP90AB1 HSPA1A HSPB1 HSPD1 HSPE1 IARS2 IDH2 INPP1 ISOC1 LMNB2 LRRFIP2 LXN LYPD8 MARS1 MSH6 MYO1C NAPA NDRG1 NOP58 NPEPPS NT5C NT5C3A NT5DC1 OLFM4 POR PPM1F PPP1R7 PSME1 PSPC1 PTPN6 PYGB QARS1 RBM39 REEP5 RPS6 RPS7 SARNP SDHB SEC23B SH3BGRL SLC25A11 SPINK1 SPR SPTBN1 SQOR SRP68 ST13 STIP1 STOM STRAP SUCLG1 SUOX SURF4 TFAM TM9SF2 TPK1 TRA2B TRIM21 TRIM31 TSLIG3B TUFM UBE2L6 UBE2V2 VPS36 XPO1 YBX1
Column: mmc4.xlsx-Exclusive_DEPs_in_Con_vs_HS-Gene_symbol
Caption: Multimedia component 4

Genes (288): A2M A4GNT ABCA1 ABCB1 ABCC2 ABHD2 ABHD3 ABHD5 ABI3BP ABL2 ACE2 ACKR4 ACRBP ACY1 ADAM23 ADAMDEC1 ADAMTS12 AHCYL2 AKAP9 ALDOC ALPI AMN ANGPTL4 ANO6 APC APOBEC1 AQP3 AQP7 AREG ARHGAP39 ARID4B ATP10B ATP11B BACH1 BHLHE40 BLTP3A BMP1 BMP3 BMP5 C1QA C1QB C4A C9 CACNA1E CAMK2G CASP3 CASP8 CAST CCDC86 CDCA7 CDH17 CDHR1 CDKL4 CDKN2B CDS1 CEP131 CERT1 CFP CHRNB1 CIAO3 CLDN4 CLTC COL11A2 COMT COQ10B CXADR CXCL14 CYCS CYGB CYP27B1 CYP4F2 DAAM1 DDX11 DDX3X DENND4C DIP2B DOCK7 DPP4 EARS2 EDEM3 EDN1 EEF1D ENTPD5 ENTPD7 EPG5 EPHA2 EPHB2 ERAP1 ERCC6L2 ETV3 EXOC5 F2RL2 FA2H FAM13B FBLN1 FBN1 FBXL16 FCRL6 FGF11 FGFBP1 FHL2 FN1 FRMD4B FST GDA GFPT1 GGH GGT5 GLRX GMFB GPAT3 GPCPD1 GPD2 GZMA GZMH HAUS5 HBB HCN3 HEPH HHLA2 HIGD1A HK3 HKDC1 HSD11B2 HSPA1A HSPBP1 IL6ST IRAG1 ITGB3 ITM2C KAT2A KCNK5 KCNT2 KIF12 KIF1B KIF21A KLF4 KLHL13 KRAS KRT20 KRT4 LAMP2 LARGE2 LCAT LHFPL2 LIPH LMBRD2 LRATD1 LRIG3 LRRC19 MAB21L3 MAFF MAL2 MAP3K2 MAPK6 MEP1B MGAT4A MMP1 MMP3 MOB1B MROH6 MTMR7 MTTP MXRA5 MYBBP1A MYC NABP1 NCCRP1 NCKAP1 NDFIP2 NME3 NME8 NR1H4 NRIP1 NT5E NUAK2 NUDT12 OAZ3 OPTN P3H1 PALS1 PAMR1 PDCD10 PDF PEDS1 PFAS PHLDA2 PIGR PIP5K1B PJA2 PLA2G4A PLAU PLD1 PLK3 PLLP PNMA1 PODN PPA1 PPP1R15A PRKAR2A PRODH2 PSD3 PSRC1 PTGES PTPRG RALGAPB RASEF RASGRF1 RCN3 RGS5 RHOU RNF152 ROCK1 RPRML RXRG SARS2 SCML2 SCUBE1 SELENBP1 SELENOI SELL SEMA5A SESN2 SGSM2 SI SLC13A1 SLC15A1 SLC1A5 SLC23A2 SLC25A12 SLC25A25 SLC26A3 SLC28A3 SLC2A2 SLC30A4 SLC35A3 SLC35D1 SLC39A14 SLC3A1 SLC3A2 SLC46A3 SLC49A4 SLC5A1 SLC6A3 SLC9A2 SLITRK6 SMIM19 SNRK SOCS4 SOD3 SOS1 SPG11 SPRED2 SRR STAM2 SYT12 SYT2 TBC1D23 TBX3 TCOF1 TDP2 TGIF1 THBS1 TMBIM4 TMEM106B TMEM236 TMF1 TMIGD1 TNFRSF17 TNFSF15 TNRC18 TPM4 TRMT1 TSPAN7 TTLL6 UACA UGT1A6 ULK2 USP2 VSTM4 WDR7 WDR90 YBX3 ZNF24 ZNF605 ZNF638 ZNF646 ZNF692
Column: mmc3.xlsx-Annotation_by_Metascape-MyList
Caption: Multimedia component 3

Genes (288): A2M A4GNT ABCA1 ABCB1 ABCC2 ABHD2 ABHD3 ABHD5 ABI3BP ABL2 ACE2 ACKR4 ACRBP ACY1 ADAM23 ADAMDEC1 ADAMTS12 AHCYL2 AKAP9 ALDOC ALPI AMN ANGPTL4 ANO6 APC APOBEC1 AQP3 AQP7 AREG ARHGAP39 ARID4B ATP10B ATP11B BACH1 BHLHE40 BLTP3A BMP1 BMP3 BMP5 C1QA C1QB C4A C9 CACNA1E CAMK2G CASP3 CASP8 CAST CCDC86 CDCA7 CDH17 CDHR1 CDKL4 CDKN2B CDS1 CEP131 CERT1 CFP CHRNB1 CIAO3 CLDN4 CLTC COL11A2 COMT COQ10B CXADR CXCL14 CYCS CYGB CYP27B1 CYP4F2 DAAM1 DDX11 DDX3X DENND4C DIP2B DOCK7 DPP4 EARS2 EDEM3 EDN1 EEF1D ENTPD5 ENTPD7 EPG5 EPHA2 EPHB2 ERAP1 ERCC6L2 ETV3 EXOC5 F2RL2 FA2H FAM13B FBLN1 FBN1 FBXL16 FCRL6 FGF11 FGFBP1 FHL2 FN1 FRMD4B FST GDA GFPT1 GGH GGT5 GLRX GMFB GPAT3 GPCPD1 GPD2 GZMA GZMH HAUS5 HBB HCN3 HEPH HHLA2 HIGD1A HK3 HKDC1 HSD11B2 HSPA4 HSPBP1 IL6ST IRAG1 ITGB3 ITM2C KAT2A KCNK5 KCNT2 KIF12 KIF1B KIF21A KLF4 KLHL13 KRAS KRT20 KRT4 LAMP2 LARGE2 LCAT LHFPL2 LIPH LMBRD2 LRATD1 LRIG3 LRRC19 MAB21L3 MAFF MAL2 MAP3K2 MAPK6 MEP1B MGAT4A MMP1 MMP3 MOB1B MROH6 MTMR7 MTTP MXRA5 MYBBP1A MYC NABP1 NCCRP1 NCKAP1 NDFIP2 NME3 NME8 NR1H4 NRIP1 NT5E NUAK2 NUDT12 OAZ3 OPTN P3H1 PALS1 PAMR1 PDCD10 PDF PEDS1 PFAS PHLDA2 PIGR PIP5K1B PJA2 PLA2G4A PLAU PLD1 PLK3 PLLP PNMA1 PODN PPA1 PPP1R15A PRKAR2A PRODH2 PSD3 PSRC1 PTGES PTPRG RALGAPB RASEF RASGRF1 RCN3 RGS5 RHOU RNF152 ROCK1 RPRML RXRG SARS2 SCML2 SCUBE1 SELENBP1 SELENOI SELL SEMA5A SESN2 SGSM2 SI SLC13A1 SLC15A1 SLC1A5 SLC23A2 SLC25A12 SLC25A25 SLC26A3 SLC28A3 SLC2A2 SLC30A4 SLC35A3 SLC35D1 SLC39A14 SLC3A1 SLC3A2 SLC46A3 SLC49A4 SLC5A1 SLC6A3 SLC9A2 SLITRK6 SMIM19 SNRK SOCS4 SOD3 SOS1 SPG11 SPRED2 SRR STAM2 SYT12 SYT2 TBC1D23 TBX3 TCOF1 TDP2 TGIF1 THBS1 TMBIM4 TMEM106B TMEM236 TMF1 TMIGD1 TNFRSF17 TNFSF15 TNRC18 TPM4 TRMT1 TSPAN7 TTLL6 UACA UGT1A6 ULK2 USP2 VSTM4 WDR7 WDR90 YBX3 ZNF24 ZNF605 ZNF638 ZNF646 ZNF692
Column: mmc3.xlsx-Annotation_by_Metascape-Gene_Symbol
Caption: Multimedia component 3

Genes (7): APC FGF11 HSPA1A HSPB1 PLA2G4A SELENOI TJP1
Column: mmc1.docx-2-Gene
Caption: Multimedia component 1

Paper: PMC9556788
